Paper: PMC11798873
Source: Rummagene, which extracts columns of genes from supplementary tables. Genes are given as human symbols even where the study used another organism, and not in the table's order.

Column: 41586_2024_8333_MOESM1_ESM.pdf-0-Antibody
Genes (13): H1-4, EOMES, MYC, NANOG, POU5F1, SOX9, ESRRB, CDX2, TFAP2C, POU3F2, GATA3, GATA4, SOX2
